Paper: PMC5967656
Gene lists read by software from the paper's tables and supplementary files (Rummagene). Names were converted to human gene symbols, whatever the organism studied; row order is not kept.

Column: v1.xml-TABLE1-Genes
Genes (10): CAT, GPX1, GPX2, GPX3, GPX4, GPX5, GPX6, SOD1, SOD2, SOD3
